Paper: PMC13662655
Gene lists read by software from the paper's tables and supplementary files (Rummagene). Names were converted to human gene symbols, whatever the organism studied; row order is not kept.

Column: v1.xml-Table_1-Role_in_viral_infection
Genes (8): DDX21, EIF4A3, DDX24, DDX49, DDX11, DDX17, DDX5, DDX41

Column: v1.xml-Table_2-Role_in_viral_infection
Genes (13): DDX21, DDX56, DDX25, DDX39A, DDX17, DDX19B, RIGI, DHX33, DDX24, DDX60, DDX5, DDX42, DDX6

Column: v1.xml-Table_3-DDX_Protein_typing
Genes (7): DDX5, DDX11, DHX58, DDX20, DDX56, DDX54, DDX4
